Paper: PMC7061320
Source: Rummagene, which extracts columns of genes from supplementary tables. Genes are given as human symbols even where the study used another organism, and not in the table's order.

Column: cln-75-1492.nxml--Gene_symbol
Caption: control genes for normalization. The primers used in this study have been shown in **Table 1**  Information about primers used in qRT-PCRTNFRSF10BTNFRSF10CCASPASE-8BCL-2TBPMDM2TP53TG5BAXRPS-26
Genes (6): BAX MDM2 TBP TNFRSF10B TP53TG5 TNFRSF10C
